Paper: PMC12160813
Source: Rummagene, which extracts columns of genes from supplementary tables. Genes are given as human symbols even where the study used another organism, and not in the table's order.

Column: cvaf058_supplementary_data.pdf-7-ID
Genes (41): HSPD1 LRPPRC TOMM40 SLC25A10 DNAJA3 UQCRC2 ATP5F1C MRPS7 TUFM SLC25A1 ATP5PB ALDH1B1 POLRMT DAP3 TIMM44 SLC25A13 HSPA9 MTCH2 AIFM1 PGAM5 MRPL11 VDAC2 CYC1 SLC25A3 NDUFS3 TIMM50 MCU PTCD3 SLC25A11 STOML2 NDUFA10 ATP5PO TARS2 MRPS22 PDHB ATP5PD ATP5F1A ATP5F1B AGK MRPL15 AKAP1
